Source: Rummagene, which extracts columns of genes from supplementary tables. Genes are given as human symbols even where the study used another organism, and not in the table's order.

Genes (17): AKT1, AXL, BNIP3, FOXM1, FOXO3, ITPA, JAK1, MTA1, MYC, PHF20, PKMYT1, SAV1, SNAI1, TACC3, TIAM1, TP53INP2, YAP1
Column: CAM4-13-e6989.nxml-TABLE_2-Tumour_suppressor_gene_TSG_Oncogene

Genes (5): IGF2BP1, IGF2BP2, YTHDF1, YTHDF2, YTHDF3
Column: CAM4-13-e6989.nxml-TABLE_3-m6A_reader

Genes (24): ANLN, ARHGEF2, AXIN1, CDKN1B, CNOT7, CTNNB1, E2F8, EGFR, EZH2, FOXC2, FOXM1, HINT2, ITGA6, KRT7, LOXL3, PEG10, PGK1, PKM, PPP2CA, SH3TC2, TK1, UBXN1, USP14, ZEB1
Column: CAM4-13-e6989.nxml-TABLE_3-Tumour_suppressor_gene_TSG_Oncogene

Genes (10): ALKBH5, FTO, IGF2BP1, IGF2BP2, METTL3, YTHDC1, YTHDC2, YTHDF1, YTHDF2, YTHDF3
Column: CAM4-13-e6989.nxml-TABLE_4-Protein

Genes (5): ALKBH5, FTO, METTL3, YTHDF1, YTHDF2
Column: CAM4-13-e6989.nxml-TABLE_5-Protein

Paper: PMC10974741
